Source: Rummagene, which extracts columns of genes from supplementary tables. Genes are given as human symbols even where the study used another organism, and not in the table's order.

Genes (37): ABL1, AKT1, APP, ATG16L1, ATG3, ATG7, ATP6V1G2, BCL2, BCL2L11, BECN1, BMF, C1orf159, CASP1, CASP3, CASP6, CD40, CD40LG, CFLAR, COMMD4, DEFB1, DFFA, DPYSL4, FAS, FOXI1, GAA, GADD45A, GALNT5, MAG, MAPK8, MCL1, PARP1, PIK3C3, RAB25, SQSTM1, TRAF2, TXNL4B, XIAP
Column: pharmaceuticals-18-01145.nxml-Table_2-Menadione-3μM

Genes (27): ABL1, ACTB, ATG16L1, ATG3, ATG7, BCL2L1, BCL2L11, C1orf159, CASP1, CFLAR, DEFB1, DFFA, EIF5B, GADD45A, GALNT5, IGF1, MAPK8, PARP1, PARP2, PIK3C3, PVR, RAB25, SPATA2, SQSTM1, SYCP2, ULK1, XIAP
Column: pharmaceuticals-18-01145.nxml-Table_2-Unnamed_3

Genes (31): ABL1, ATG16L1, ATP6V1G2, BCL2, BCL2L1, BCL2L11, BECN1, BMF, C1orf159, CASP1, CASP6, CASP9, CD40LG, CFLAR, COMMD4, CTSB, DENND4A, EIF5B, GAA, GADD45A, GALNT5, GRB2, MCL1, PARP2, PIK3C3, SPATA2, SYCP2, TNF, TRAF2, ULK1, XIAP
Column: pharmaceuticals-18-01145.nxml-Table_2-Unnamed_6

Genes (18): AOC3, CKM, CSDE1, EIF3J, F13A1, FIS1, GART, GM2A, GSTT2B, HSP90AA1, KCNE1, NCF1, NOTCH1, OXSR1, PNLIPRP2, SCMH1, SUOX, THOP1
Column: pharmaceuticals-18-01145.nxml-Table_4-Symbol

Paper: PMC12389538
